Source: Rummagene, which extracts columns of genes from supplementary tables. Genes are given as human symbols even where the study used another organism, and not in the table's order.

Genes (24): ABCA1, ABCG8, ANGPTL3, ANGPTL4, APOB, CETP, GALNT2, GCKR, HMGCR, HNF1A, HNF4A, LCAT, LDLR, LIPC, LIPG, LPL, MACO1, MAFB, MLXIPL, NR1H3, PCSK9, PLTP, TRIB1, TTC39B
Column: v1.xml-Table_Two-Locus

Paper: PMC3580842
